Source: Rummagene, which extracts columns of genes from supplementary tables. Genes are given as human symbols even where the study used another organism, and not in the table's order.

Genes (14): AQP4 CENPVL3 SFTPC GSTA1 LRRK2 AGER SLC6A4 AQP1 C4BPA TCF21 CYP2B6 ADH1B MSMB CLDN18
Column: main.nxml--Genes
Caption: = 31. Top five genes having a higher number of interacting partners were identified (**Table 5**)  Degree of the top 10 genes in the protein-protein interaction networkTRIM29ANK3CSTAFGGAGR2S100PIL33CXCL1CDH1SPTBN4

Genes (16): TUBB2B BEX1 DCX TPX2 H3C3 ASCL1 DLGAP5 TMSB15B RPS27 CKS2 ANLN TOP2A SPP1 H3C2 DLK1 H3C11
Column: main.nxml--Genes_1

Genes (10): CSTA CXCL1 IL33 TRIM29 ANK3 S100P SPTBN4 AGR2 FGG CDH1
Column: main.nxml--Gene_Symbol

Paper: PMC6580189
